Paper: PMC9249908
Gene lists read by software from the paper's tables and supplementary files (Rummagene). Names were converted to human gene symbols, whatever the organism studied; row order is not kept.

Column: 43856_2022_150_MOESM3_ESM.xlsx-Somatic_mutation_list-Supplementary_Data_1_List_of_somatic_mutations_identified_in_the_tumor_and_the_matched_organoids_by_whole-exome_sequencing; 43856_2022_150_MOESM3_ESM.xlsx-Somatic_mutation_list-Unnamed_1
Caption: We detected **1**  Supplementary Data 1
Genes (120): CUX1, NTRK1, ZNF33B, OR4C12, HUWE1, CUBN, BCAS1, PRB4, KEAP1, ACSL4, SLC17A2, GOLGA6L2, SPECC1, SLC24A5, PCLO, ANO2, NAP1L3, UBR4, JAM3, RECQL4, NFAM1, PCDH8, RNF103, BICC1, TMEM26, VWDE, KRTAP10-4, TGS1, SASH1, IER5L, GCC2, RADIL, CACNA2D1, PRDM2, CCAR1, SMAD6, STAU1, GRIP1, UGGT1, LRP1B, STEAP3, RP1L1, ARHGAP6, PCDH10, GRHPR, NR5A2, FREM2, PDGFB, ATP6V0A2, CACNG7, DHX35, USP47, SPTBN5, DHX58, MGAM2, ZFP28, ATAD3B, MUC5B, HINT3, ADCY4, C6orf58, H3C4, TCF20, CNOT12, TAS2R20, DOCK10, RIMBP2, PIK3R6, ZNF385D, ZMYM2, TP53, CNTN5, ANKRD17, SLC35F3, ELL2, HSPA13, CTNNB1, TTLL11, ITGA6, ZNF530, DNAH10, HOXB1, IRGC, PNMA5, PHACTR3, FAM124A, TRPA1, VN1R2, HSF1, ACTL7B, AGO2, CPSF4, MGRN1, VPS53, GJB1, INTS3, LRTM3, ARMC3, KRTAP4-9, FAM171A2, KPNA2, NAT10, P4HTM, TBC1D22A, EPHA4, DNAI3, DYNC2H1, USP54, WNK1, SH3YL1, ABCB5, ABCA7, ZBTB7B, OXCT1, TJP2, PARP8, NBEA, ROBO2, VPS4B, LTN1
